Paper: PMC11246529
Gene lists read by software from the paper's tables and supplementary files (Rummagene). Names were converted to human gene symbols, whatever the organism studied; row order is not kept.

Column: 41467_2024_50109_MOESM1_ESM.pdf-56-Target
Genes (16): ISL1 KRT18 NKX6-1 COL1A1 SPP1 VIM INS NEUROD1 PDX1 GCG CHGA THY1 SOX9 MUC1 PBX3 PBX1

Column: 41467_2024_50109_MOESM1_ESM.pdf-57-Target
Genes (15): EFNB2 EFNB1 SLIT1 EPHB1 EPHB6 EPHB4 PPY SLIT2 EFNB3 CDH1 PCNA SST EPHB2 ROBO2 EPHB3

Column: 41467_2024_50109_MOESM1_ESM.pdf-58-Target
Genes (15): MAFA HHEX KCNK1 PCSK2 ABCC8 KCNK3 NKX2-2 ARX GCK IAPP GHRL PCSK1 NFX1 SLC18A1 MAFB

Column: 41467_2024_50109_MOESM7_ESM.xlsx-Fig_5i-5l-Fig_5i-5l
Genes (29): SPP1 ISL1 ROBO2 MUC1 PBX1 COL1A1 PCNA GCG CDH1 THY1 VIM EPHB3 EPHB4 EFNB3 MT-ND1 SOX9 NKX6-1 INS SLIT1 PDX1 CHGA SLIT2 EPHB2 EFNB2 PBX3 KRT18 EFNB1 EPHB6 EPHB1

Column: 41467_2024_50109_MOESM7_ESM.xlsx-Suppl_Fig_2b-Suppl_Fig_2b
Genes (20): LGR4 LRP6 FZD8 SFRP1 DKK1 WNT9A LGR5 DVL1 APC2 WNT10B WNT11 DKK4 WIF1 WNT8A WNT5A WNT9B FZD5 FZD7 WNT2B AXIN1

Column: 41467_2024_50109_MOESM7_ESM.xlsx-Suppl_Fig_3b-3d-Suppl_Fig_3b
Genes (24): IAPP NEUROD1 SOX9 PCSK1 MAFA PDX1 INS SLC18A1 GCK NKX6-1 GCG NKX2-2 ISL1 PCSK2 MAFB PPY CHGA HHEX ARX KCNK1 GHRL KCNK3 SST ABCC8
